Paper: PMC9135566
Source: Rummagene, which extracts columns of genes from supplementary tables. Genes are given as human symbols even where the study used another organism, and not in the table's order.

Column: 5068523.f1.docx-0-ACAN
Caption: Supplementary material of the description of NGS. Supplementary Table S1: 225 genes included in the skeletal gene panel  Click here for additional data file
Genes (32): HES7 MESP2 SLC17A5 CLCN5 NIPBL IL1RN FERMT3 EIF2AK3 CANT1 FKBP10 COL1A2 TGFBR1 EXT2 RASGRP2 POLR1D SBDS MSX2 SOST GDF5 TNFSF11 ZMPSTE24 TWIST1 ARSL TBX3 LMX1B CILK1 CRTAP NSDHL DLL3 PEX7 GNPTG ALX1

Column: 5068523.f1.docx-0-ACP5
Caption: Supplementary material of the description of NGS. Supplementary Table S1: 225 genes included in the skeletal gene panel  Click here for additional data file
Genes (31): SLC26A2 FLNA FGF10 ENPP1 SOX9 PHEX HGSNAT ALX3 CTSA TYROBP CASR MYCN OBSL1 GNS RECQL4 DLX3 TBX4 CLCN7 LBR COL2A1 MGP SERPINF1 TGFBR2 POR B4GALT7 TP63 IDS NKX3-2 LPIN2 FAM20C GDF6

Column: 5068523.f1.docx-0-ACVR1
Caption: Supplementary material of the description of NGS. Supplementary Table S1: 225 genes included in the skeletal gene panel  Click here for additional data file
Genes (31): WDR35 LRP4 FGF23 MKS1 PIGV ROR2 SERPINH1 CTSK ALX4 SLC34A3 CCNQ SP7 THPO CC2D2A NLRP3 FLNB OFD1 PPIB NAGLU COG1 GORAB COL9A1 HOXA11 TBX5 DMP1 EP300 BMP1 LEMD3 GJA1 IDUA TRAPPC2

Column: 5068523.f1.docx-0-ADAMTSL2
Caption: Supplementary material of the description of NGS. Supplementary Table S1: 225 genes included in the skeletal gene panel  Click here for additional data file
Genes (31): NOG GLB1 ESCO2 TMEM38B LFNG COL10A1 IFITM5 SLC35D1 CDH3 FMN1 PTH1R TBXAS1 GPC6 LRP5 RPGRIP1L PITX1 TREM2 CUL7 HOXA13 NEK1 CCN6 OSTM1 FBLN1 SH3BP2 SULF1 FGF9 BMP2 DYM MMP13 ANKH COL9A2

Column: 5068523.f1.docx-0-AGA
Caption: Supplementary material of the description of NGS. Supplementary Table S1: 225 genes included in the skeletal gene panel  Click here for additional data file
Genes (31): CEP290 FGFR1 EVC FUCA1 COL9A3 PLEKHM1 NPPC GLI3 PTHLH TRIP11 SH3PXD2B DYNC2H1 P3H1 LIFR MMP2 FBN1 MAN2B1 COL11A1 GREM1 SLC39A13 TMEM67 NEU1 SUMF1 BMPER WNT1 ANO5 HOXD13 TCIRG1 IFT122 DDR2 RUNX2

Column: 5068523.f1.docx-0-AGPS
Caption: Supplementary material of the description of NGS. Supplementary Table S1: 225 genes included in the skeletal gene panel  Click here for additional data file
Genes (31): GALNS COL11A2 ANTXR2 PLOD2 WNT3 NPR2 BMPR1B MMP9 TCOF1 HPGD SHH FBN2 CHST14 TNFRSF11A LMBR1 EVC2 TBCE GUSB FGFR2 MAN2C1 GNAS EBP COMP PTPN11 IFT80 TRPS1 NF1 SLCO5A1 DHCR24 SALL1 PAPSS2

Column: 5068523.f1.docx-0-TMEM38B
Caption: Supplementary material of the description of NGS. Supplementary Table S1: 225 genes included in the skeletal gene panel  Click here for additional data file
Genes (30): VCP CCN6 WNT1 WNT7A VDR TREM2 RXYLT1 TRAPPC2 TPM2 WNT10B TYROBP TMEM67 TRPM6 TWIST1 TTC21B TRPV4 TNFRSF11B TNFSF11 WDR35 WNT3 TP63 TRPS1 WDR19 TRIP11 WRN TNNI2 TNXB TNFRSF11A VPS13B TNNT3
